Gene lists read by software from the paper's tables and supplementary files (Rummagene). Names were converted to human gene symbols, whatever the organism studied; row order is not kept.

Genes (163): ABCC1 ACOT11 ACP2 ADD3 ADIPOR1 ALMS1 ANLN ANO1 AQP3 ARC ARCN1 ARHGEF9 ASIC2 ATE1 ATP6V0D1 ATP6V0E2 ATP6V1C1 C12orf42 C2orf78 CACYBP CADM2 CCDC190 CCL13 CD1B CD2 CD300C CD68 CD80 CDC50B CETN1 CHST13 CLCA1 CLEC17A CLMB COMMD10 COPB1 COPB2 COPG1 COX15 CRIP1 CSNK1A1 DEFA6 DENND5B DEPDC7 DNAJC18 DOCK5 DPEP1 DPYD DRC12 DYM EBAG9 EED EFNA3 ELOVL6 ENC1 EPHA2 EPHA4 FAM168B FBXO38 FCN2 FGF22 GARNL3 GFRA2 GGA3 GOLGA2 GPR32 HCN4 HPCAL1 HSD11B1 HVCN1 IL7 IPCEF1 IQGAP2 IQSEC1 KAT5 KIF26A KNCN KRTAP15-1 LAPTM4B LGALSL LRRC25 LRRC3B LYN MAGIX MAPK1IP1L MARVELD2 MAST4 MET METTL15 MFSD1 MKKS MOCOS MTOR NCKAP1 NECAB2 NEK7 NMRAL1 NOPCHAP1 NUMB OR5A1 OR5L1 PAQR5 PIGL PODXL PPM1J PPP3R2 PSMD2 PTPN12 PTPRH RAB40C RHOV RIPK2 RNF113B RNF214 ROCK1 RPL32 RPRML SCN10A SCNN1D SERGEF SGCE SHROOM3 SKA3 SLC12A4 SLC16A5 SLC26A8 SLC2A8 SLC35D4 SLC35E1 SLC35G2 SLC38A7 SLC5A9 SLC6A14 SNX6 SPIRE2 SPPL3 STAR STUM STX7 SYK TAOK2 TBC1D15 TBCA TES TEX44 TIMM8A TM9SF2 TMEM164 TMPRSS11D TOP1MT TSPO2 TTN TUFT1 UBE2O UBE3A UBE3C UROC1 USE1 VCAM1 VIM WIPI1 WNK1 XPNPEP2
Column: jiaa367_suppl_supplementary_table.docx-0-Gene
Caption: were identified as extremely strong hits affecting L. monocytogenes vacuolar escape (Figure 1A–C and **Supplementary Table 1**)  Click here for additional data file

Paper: PMC8922001
